Source: Rummagene, which extracts columns of genes from supplementary tables. Genes are given as human symbols even where the study used another organism, and not in the table's order.

Genes (7): APOA5 APOC2 CREB3L3 GPD1 GPIHBP1 LMF1 LPL
Column: main.nxml-Table_1-Gene

Paper: PMC11680754
